Gene lists read by software from the paper's tables and supplementary files (Rummagene). Names were converted to human gene symbols, whatever the organism studied; row order is not kept.

Genes (89): ACTB, ADAR, B2M, CNTFR, CRLF2, CSF2RA, CSF3R, CXCL10, EBI3, F3, GAPDH, HPRT1, IFI16, IFI27, IFI30, IFI35, IFI44, IFI44L, IFI6, IFIH1, IFIT1, IFIT2, IFIT3, IFITM1, IFITM2, IFNA1, IFNA14, IFNA16, IFNA2, IFNA21, IFNA4, IFNA5, IFNA6, IFNA7, IFNA8, IFNAR1, IFNAR2, IFNB1, IFNE, IFNG, IFNGR1, IFNGR2, IFNK, IFNL1, IFNL2, IFNLR1, IFNW1, IFRD1, IFRD2, IL10RA, IL10RB, IL11RA, IL12B, IL13RA1, IL15, IL20RA, IL20RB, IL21R, IL22RA2, IL2RB, IL2RG, IL31RA, IL3RA, IL4R, IL5RA, IL6, IL6R, IL7R, IL9R, IRF1, IRF2, IRF2BP1, IRF3, IRF4, IRF5, IRF6, IRF7, IRF8, IRGM, ISG15, LEPR, MPL, MX1, OAS1, PSME1, PYHIN1, RPLP0, SP110, TTN
Column: mbo004173422st1.xlsx-S1A-GSK126_qPCR_array-Table_S1A_GSK126_treatment_regulates_the_expression_of_interferons_and_IFN_receptors; mbo004173422st1.xlsx-S1A-qPCR_array_gene_table-Unnamed_3

Genes (262): ABCA1, ABHD17C, ABL2, ADAMTS1, ADAT3, AFF1, AGO2, AHI1, AKR1B1, AKR1C4, ALPK2, ANKRD10, ANKRD28, ANKRD37, ARHGAP24, ARMCX1, ASB5, ATF3, ATF4, ATOH8, ATP1B3, ATP6V1A, ATP6V1B2, ATP6V1C1, AURKA, AVPI1, B4GALT5, BCL3, BDKRB1, BTG1, C11orf96, CAPRIN2, CBLB, CCN1, CCN2, CCNA2, CCNL1, CDC20, CDC42EP3, CDKN1A, CEBPB, CEMIP, CHAC1, CHKA, CHMP1B, CITED2, CKS2, CLK1, CLK3, CNST, COQ10B, CREBRF, CRYAB, CTNS, CTSK, CXCL2, CXCL8, DACT1, DDIT3, DDIT4, DEDD2, DKK1, DLX1, DNAJB9, DRAM1, DUSP10, DUSP3, DYRK3, EGR2, EIF2AK3, EVA1A, F3, FAM180A, FBXO32, FBXO33, FHL3, FHOD1, FNBP4, FNIP1, FNIP2, FOS, FOSB, FOXQ1, FRAT2, FST, FZD7, GAB2, GADD45A, GADD45B, GDF15, GEM, GFPT1, GJA1, GK, GLA, GNA13, HBP1, HERC4, HERPUD1, HK2, HMOX1, HNRNPDL, ID1, ID3, IER3, IL11, IL6, IL7R, ING1, IRAK2, IRF2BPL, IRS2, ITGA2, ITPRIP, JUND, KCNJ2, KDSR, KHDC4, KITLG, KLF10, KLF6, KLF9, KLHL12, KLHL15, KLHL21, KLHL9, KRT18, LFNG, LITAF, LRIG1, LTBP2, MAFG, MALL, MAP3K8, MBNL2, MED20, MEX3B, MIDN, MMP1, MMP10, MMP3, MNT, MORF4L2, MRPS6, MSC, MTHFD2, MTSS1, MXD1, MYC, MYLIP, NAMPT, NCOA7, NET1, NEU1, NFIL3, NFKB1, NFKBIZ, NKX3-1, NPC1, NR4A2, NRP1, OGT, OSBPL8, OSER1, OXR1, OXTR, PBX3, PDE4B, PEX11B, PGM2L1, PHLDA1, PIM3, PIP4P1, PITX2, PLEKHA2, PLEKHF1, PLIN2, PLPP1, PMP22, PPP1R15A, PPP1R3C, PRAG1, PRDM1, PTGS2, PTPN1, RAB27B, RAB33A, RAB3IL1, RAB9A, RASD1, RCAN1, RGS2, RGS4, RHPN2, RIN2, RIPK2, RND3, RNMT, RRAGC, RSPO3, RYBP, SAMD4A, SAT1, SCML1, SDCBP, SDF2L1, SERPINE1, SFRP1, SGIP1, SGK1, SH3BP5L, SHROOM3, SIAH2, SKP2, SLC25A24, SLC25A25, SLC38A1, SLC39A14, SLC3A2, SMOX, SNAI2, SNX8, SOCS2, SOD2, SOWAHC, SPAG9, SPDL1, SPOCD1, SPP1, SPRY2, SPTY2D1, SQSTM1, SREBF1, SRSF3, SRSF7, STC1, STX3, TBC1D15, TCEAL9, TCF21, TGIF1, TGM2, TM4SF1, TMEM158, TMEM51, TMF1, TNFAIP6, TP53BP2, TPM1, TSC22D1, TSC22D3, TTC4, TUFT1, TWIST1, TXNIP, UAP1L1, UPP1, USP53, UTP25, WTAP, ZCCHC14, ZHX2
Column: mbo004173422st1.xlsx-S1B-GSK126_microarray-Unnamed_2

Genes (131): ABCA1, ACTC1, ANKRD10, ATF4, ATP6V1B2, AURKA, AVPI1, B4GALT5, BDKRB1, BDNF, C11orf96, CCN1, CCN2, CDC42EP3, CEBPB, CHKA, CHMP1B, CKS2, CXCL8, DDIT3, DDIT4, DEDD2, DIO2, DNAJB1, DUSP5, EEIG1, EGR1, F3, FBXO32, FILIP1L, FOS, FOXQ1, FZD7, GAB2, GADD45B, GBP1, GDF15, GEM, GK, GNA13, GRAMD2B, HES1, HK2, HMOX1, HSPA1A, HSPA1B, ID1, IER3, IL6, INSIG1, IRAK2, ITPR3, ITPRIP, JARID2, KLF11, KLF2, KLF4, KLF6, KRT18, LBH, LFNG, LIF, LMO4, MAFG, MCL1, MEF2D, MEIS2, METRNL, MEX3B, MMP1, MMP3, MOAP1, MT1A, MT1G, MT1M, MT1X, MT2A, MTSS1, NAV2, NFIL3, NFKBIZ, NPC1, NUAK1, OSGIN1, OXTR, PCDH18, PDE4B, PHLDA1, PIM3, PIP4P1, PITX2, PLEKHF1, PLIN2, PMP22, PPP1R15A, PRAG1, PTGES, PTGS2, RAB3IL1, RALA, RASD1, RIN2, RND3, RRAGC, SAT1, SCHIP1, SERTAD1, SHROOM3, SLC7A5, SMOX, SNX8, SOD2, SPIRE1, SQSTM1, STC1, STC2, TGIF1, TGM2, TM4SF1, TMEM51, TRIB3, TUFT1, TXNIP, UAP1L1, UHRF1, UPP1, VEGFA, ZCCHC14, ZFP36, ZFP36L1, ZNF697
Column: mbo004173422st1.xlsx-S1B-GSK343_microarray-Unnamed_2

Genes (85): ABCA1, ANKRD10, ATF4, ATP6V1B2, AURKA, AVPI1, B4GALT5, BDKRB1, C11orf96, CCN1, CCN2, CDC42EP3, CEBPB, CHKA, CHMP1B, CKS2, CXCL8, DDIT3, DDIT4, DEDD2, F3, FBXO32, FOS, FOXQ1, FZD7, GAB2, GADD45B, GDF15, GEM, GK, GNA13, HK2, HMOX1, ID1, IER3, IL6, IL7R, IRAK2, ITPRIP, KLF6, KLF9, KRT18, LFNG, MAFG, MEX3B, MMP1, MMP3, MTSS1, NFIL3, NFKBIZ, NPC1, OXTR, PDE4B, PHLDA1, PIM3, PIP4P1, PITX2, PLEKHF1, PLIN2, PMP22, PPP1R15A, PRAG1, PTGS2, RAB3IL1, RASD1, RIN2, RND3, RRAGC, SAT1, SHROOM3, SLC3A2, SMOX, SNX8, SOD2, SQSTM1, STC1, TGIF1, TGM2, TM4SF1, TMEM51, TUFT1, TXNIP, UAP1L1, UPP1, ZCCHC14
Column: mbo004173422st1.xlsx-S1B-GSK126_GSK343_microarray-Unnamed_2

Genes (186): ABCA1, ABHD17C, ABL2, ADAMTS1, AFF1, ANKRD28, ARMCX1, ATF3, ATF4, ATP6V1A, AURKA, AVPI1, B4GALT5, BTG1, CCN1, CCN2, CCN3, CCNA2, CDC20, CDC42EP3, CDKN1A, CEBPB, CHAC1, CHKA, CITED2, CLK1, CREBRF, CRYAB, CTSK, CXCL2, DACT1, DDIT3, DDIT4, DIO2, DKK1, DNAJB9, DRAM1, DUSP10, DUSP3, DUSP5, DYRK3, EGR1, EGR2, F3, FHL3, FHOD1, FNIP2, FOS, FOSB, FRAT2, FST, GADD45A, GADD45B, GBP1, GDF15, GEM, GFPT1, GK, GK3, GLA, GNA13, GRAMD2B, HERPUD1, HK2, HMOX1, HNRNPDL, HSPA1A, HSPA1B, ID1, ID3, IER3, IL11, IL6, IL7R, INSIG1, IRS2, ITPRIP, JARID2, JUND, KCNJ2, KDSR, KITLG, KLF11, KLF2, KLF4, KLF6, KLHL21, LBH, LFNG, LIF, LITAF, LMO4, LRIG1, LTBP2, MBNL2, MCL1, MEF2D, MEIS2, METRNL, MMP1, MMP3, MNT, MOAP1, MSC, MT1A, MT1G, MT1M, MT1X, MT2A, MTHFD2, MTSS1, MXD1, MYC, MYLIP, NAMPT, NAP1L1, NCOA7, NET1, NEU1, NFIL3, NKX3-1, NPC1, NR4A2, NRP1, NUAK1, PBX3, PCDH18, PDE4B, PHLDA1, PLEKHF1, PLIN2, PLPP1, PMP22, PPP1R15A, PPP1R3C, PRDM1, PTGES, PTPN1, PWWP3A, RAB27B, RALA, RGS2, RGS4, RHPN2, RIN2, RIPK2, RND3, RNMT, RRAGC, RYBP, SAMD4A, SAT1, SERPINE1, SGK1, SHROOM3, SKP2, SLC25A25, SLC38A1, SLC3A2, SLC7A5, SMOX, SNAI2, SOCS2, SOWAHC, SPP1, SPRY2, STC1, STC2, TCEAL9, TCF21, TGIF1, TGM2, TM4SF1, TMEM158, TMEM51, TNFAIP6, TP53BP2, TRIB3, TSC22D3, TUFT1, TWIST1, UPP1, VEGFA, ZCCHC14, ZFP36, ZHX2
Column: mbo004173422st1.xlsx-S1B-Interferome_microarray-Table_S1B_Overlap_of_genes_differentially_expressed_in_HFF_cells_treated_with_GSK126_or_GSK343_and_the_Interferome_database

Genes (187): ABCA1, ABHD17C, ABL2, ADAMTS1, AFF1, ANKRD28, ARMCX1, ATF3, ATF4, ATP6V1A, AURKA, AVPI1, B4GALT5, BTG1, CCN1, CCN2, CCNA2, CDC20, CDC42EP3, CDKN1A, CEBPB, CHAC1, CHKA, CITED2, CLK1, CREBRF, CRYAB, CTSK, CXCL2, DACT1, DDIT3, DDIT4, DIO2, DKK1, DNAJB9, DRAM1, DUSP10, DUSP3, DUSP5, DYRK3, EGR1, EGR2, F3, FHL3, FHOD1, FNIP2, FOS, FOSB, FRAT2, FST, GADD45A, GADD45B, GBP1, GDF15, GEM, GFPT1, GK, GK3, GLA, GNA13, GRAMD2B, HERPUD1, HK2, HMOX1, HNRNPDL, HSPA1A, HSPA1B, ID1, ID3, IER3, IL11, IL6, IL7R, INSIG1, IRS2, ITPRIP, JARID2, JUND, KCNJ2, KDSR, KITLG, KLF11, KLF2, KLF4, KLF6, KLHL21, LBH, LFNG, LIF, LITAF, LMO4, LRIG1, LTBP2, MBNL2, MCL1, MEF2D, MEIS2, METRNL, MMP1, MMP3, MNT, MOAP1, MSC, MT1A, MT1G, MT1M, MT1X, MT2A, MTHFD2, MTSS1, MXD1, MYC, MYLIP, NAMPT, NAP1L1, NCOA7, NET1, NEU1, NFIL3, NKX3-1, NPC1, NR4A2, NRP1, NUAK1, PBX3, PCDH18, PDE4B, PHLDA1, PLEKHF1, PLIN2, PLPP1, PMP22, PPP1R15A, PPP1R3C, PRAG1, PRDM1, PTGES, PTPN1, RAB27B, RALA, RGS2, RGS4, RHPN2, RIN2, RIPK2, RND3, RNMT, RRAGC, RYBP, SAMD4A, SAT1, SERPINE1, SGK1, SHROOM3, SKP2, SLC25A25, SLC38A1, SLC3A2, SLC7A5, SMOX, SNAI2, SOCS2, SOD2, SOWAHC, SPP1, SPRY2, STC1, STC2, TCEAL9, TCF21, TGIF1, TGM2, TM4SF1, TMEM158, TMEM51, TNFAIP6, TP53BP2, TRIB3, TSC22D3, TUFT1, TWIST1, TXNIP, UPP1, VEGFA, ZCCHC14, ZFP36, ZHX2
Column: mbo004173422st1.xlsx-S1B-Interferome_microarray-Unnamed_1

Genes (56): ABCA1, ATF4, AURKA, AVPI1, B4GALT5, CCN1, CCN2, CDC42EP3, CEBPB, CHKA, DDIT3, DDIT4, F3, FOS, GADD45B, GDF15, GEM, GK, GK3, GNA13, HK2, HMOX1, ID1, IER3, IL6, IL7R, ITPRIP, KLF6, LFNG, MMP1, MMP3, MTSS1, NAP1L1, NFIL3, NPC1, PDE4B, PHLDA1, PLEKHF1, PLIN2, PMP22, PPP1R15A, RIN2, RND3, RRAGC, SAT1, SHROOM3, SLC3A2, SMOX, STC1, TGIF1, TGM2, TM4SF1, TMEM51, TUFT1, UPP1, ZCCHC14
Column: mbo004173422st1.xlsx-S1B-Interferome_microarray_comm-Table_S1B_Overlap_of_genes_differentially_regulated_by_both_GSK126_or_GSK343_with_the_Interferome_database

Genes (59): ABCA1, ATF4, AURKA, AVPI1, B4GALT5, CCN1, CCN2, CDC42EP3, CEBPB, CHKA, DDIT3, DDIT4, F3, FOS, GADD45B, GDF15, GEM, GK, GK3, GNA13, HK2, HMOX1, ID1, IER3, IL6, IL7R, ITPRIP, KLF6, LFNG, MMP1, MMP3, MTSS1, NAP1L1, NFIL3, NPC1, PDE4B, PHLDA1, PLEKHF1, PLIN2, PMP22, PPP1R15A, PRAG1, RIN2, RND3, RRAGC, SAT1, SHROOM3, SLC3A2, SMOX, SOD2, STC1, TGIF1, TGM2, TM4SF1, TMEM51, TUFT1, TXNIP, UPP1, ZCCHC14
Column: mbo004173422st1.xlsx-S1B-Interferome_microarray_comm-Unnamed_1

Genes (1192): AAK1, ABAT, ABCA1, ABCA5, ABCA7, ABCC5, ABHD17C, ABI3BP, ACAT2, ACE2, ACOX2, ACTA2, ACTN1, ACVR1B, ADAM19, ADAM28, ADAMTSL1, ADAP1, ADD3, ADPRH, ADPRM, AFF1, AFF4, AGPS, AIFM2, AIM2, AK1, AK2, AKAP13, ALDH3A2, ALDOA, ALG13, ALPK1, AMIGO2, AMPD3, AMT, ANG, ANGEL2, ANK3, ANKEF1, ANKFN1, ANKHD1, ANKHD1-EIF4EBP3, ANKRA2, ANKRD12, ANKRD7, ANKS1B, ANLN, ANP32A, ANXA2R, ANXA4, AP1S2, APOBEC3B, APOBEC3F, APOBEC3G, APOL1, APOL2, APOL3, APOL6, APOLD1, ARHGAP18, ARHGAP26, ARHGAP29, ARHGAP9, ARHGEF3, ARID5B, ARL15, ARMC9, ARSG, ASB13, ASF1B, ASPM, ATF3, ATF5, ATF6, ATF7IP2, ATG12, ATG14, ATG2A, ATL3, ATP10D, ATP1B1, ATP2B1, ATP2B4, ATP8A1, ATP8B2, ATRN, ATXN3, AURKA, AUTS2, AZI2, B2M, B3GNT2, B3GNT7, BACH1, BARD1, BATF2, BAZ2B, BBS4, BCAP29, BCAS3, BCAT1, BCL2A1, BDH1, BIRC3, BLNK, BLVRA, BLVRB, BLZF1, BMP2K, BMPR2, BMX, BOC, BPGM, BRIP1, BST2, BTG1, BTG2, BTN3A1, BTN3A2, BTN3A3, BTRC, BUB1B, C14orf93, C1GALT1, C2, C2orf42, C3AR1, C4orf33, CACNA1A, CALCOCO2, CALHM6, CANX, CAPN3, CARD10, CARD16, CARD9, CASP1, CASP4, CASP8, CASZ1, CBX5, CBX7, CCDC150, CCDC28A, CCDC28B, CCDC32, CCDC71L, CCNA2, CCNE1, CCNE2, CCNG2, CCNY, CCR1, CCSER2, CD164, CD1D, CD22, CD247, CD33, CD38, CD40, CD47, CD58, CD59, CD72, CD83, CD84, CD86, CDC14B, CDC20, CDC25A, CDC45, CDCA3, CDK1, CDK19, CDK2, CDKN2C, CEACAM1, CEBPD, CENPE, CENPF, CENPI, CENPM, CENPW, CETP, CFB, CFLAR, CGAS, CHAF1A, CHAF1B, CHD2, CHKA, CHMP5, CHRD, CHST15, CHST2, CHTF18, CILK1, CIMAP1B, CKAP2, CKLF, CKLF-CMTM1, CLDN23, CLEC4A, CLGN, CLK1, CLTRN, CMPK2, CMTM8, CMTR1, CNNM4, CNOT9, COA1, COCH, COL15A1, CORO1C, CORO2B, COX19, CPAP, CPEB2, CPEB3, CPEB4, CPED1, CPQ, CRACDL, CREBL2, CREBRF, CREM, CRYBG1, CRYL1, CSF2RB, CSRNP1, CSTA, CTBP2, CTDSP2, CTNNAL1, CTSB, CTSO, CTSS, CUEDC1, CUL4B, CX3CR1, CXADR, CXCL11, CXCR4, CXorf38, CYB561A3, CYB5R1, CYBB, CYLD, CYREN, CYRIA, CYSTM1, CYTH1, CYTH4, CYTIP, DAPP1, DBF4, DCLRE1C, DCTN5, DDX60, DDX60L, DEF8, DENND11, DENND3, DEPDC1B, DEPP1, DEXI, DHCR24, DHCR7, DHFR, DHRS9, DHX58, DIDO1, DLAT, DLGAP1, DLGAP5, DMXL2, DNA2, DNAJB2, DNAJB4, DNAJB9, DNAJC4, DNAJC6, DNAL4, DNLZ, DNMBP, DOCK9, DPH3, DPY19L1, DSE, DSTN, DSTYK, DTL, DTX3L, DUSP10, DUSP2, DUSP4, DUSP5, DUSP6, DUSP7, DUT, DYNC2H1, DYNLT2B, DYRK2, DZIP3, E2F2, EBP, EFHC1, EGR1, EHD4, EIF2AK2, EIF4B, EIF4EBP3, ELAVL4, ELL2, ELL3, ELOVL6, ENC1, ENDOD1, ENGASE, ENO1, ENO3, ENOSF1, ENPP4, EPB41L1, EPSTI1, ERAP1, ERC2, ERCC6L, ERCC8, ERN1, ETV5, EVI2B, EXOSC2, EXT1, F11R, FABP6, FADS1, FADS2, FAM107B, FAM111B, FAM117B, FAM13A, FAM149B1, FAM167A, FAM229B, FAM241A, FAM3C, FAM76A, FANCA, FANCG, FANCI, FASN, FBRSL1, FBXL17, FBXO16, FBXO5, FCHSD2, FDPS, FEN1, FGD2, FGF9, FGL2, FLI1, FLNA, FLNB, FMOD, FOXM1, FOXN3, FOXO1, FOXO3, FOXO3B, FPR1, FUCA1, FUT4, FUT8, FYB1, FZD1, FZD2, GADD45A, GALC, GAPDH, GAPT, GATM, GBGT1, GBP1, GBP3, GCA, GCLM, GCNT1, GCSH, GDF11, GEMIN4, GFPT1, GGA2, GGH, GIMAP2, GINS1, GINS2, GLCCI1, GLCE, GLIPR2, GLRX, GLS, GMDS, GMFG, GNA12, GNPTAB, GNS, GOLGA8A, GOLGA8B, GOLGA8N, GON7, GORASP1, GPI, GPR137B, GPR155, GPR161, GPR183, GPR65, GRAMD2B, GRK5, GRM1, GSAP, GSDME, GSN, GSTA4, GUCY1A1, H1-2, H2AC6, H2BC12, H2BC12L, H2BC21, H2BC5, H4C8, HADH, HAUS7, HDAC5, HDAC6, HDAC9, HELLS, HELZ2, HERC6, HEY1, HGSNAT, HILPDA, HIP1R, HIRIP3, HIVEP3, HLA-A, HLA-DOA, HLA-DQA2, HLA-DQB2, HLA-E, HLA-F, HLA-G, HMBS, HMGCS1, HMMR, HMOX1, HNRNPD, HNRNPH1, HOMER1, HPS4, HRH1, HSF2, HSH2D, HSP90AB1, HSPA4, HSPE1, ICAM2, ID2, ID3, IDNK, IER2, IFI16, IFI27, IFI35, IFI44, IFI44L, IFI6, IFIH1, IFIT1, IFIT2, IFIT3, IFIT5, IFITM1, IFITM2, IFITM3, IFNB1, IGLL5, IGSF10, IKBKB, IL10RA, IL13RA1, IL16, IL17RA, IL7, ILF3, INHBE, INPP1, INPP4A, INSIG1, IPO5, IQCK, IRF1, IRF2, IRF7, IRF9, ISG20, ITGAV, ITGB2, ITGB3, ITGB8, ITK, ITPR1, ITPRIP, ITSN1, IVNS1ABP, JAK2, JARID2, JPT2, JUN, JUND, KAT2B, KCNMA1, KCTD12, KDM7A, KDM8, KIF14, KIF15, KIF18B, KIF1B, KIF20A, KIF23, KIF26B, KIN, KLF6, KLF7, KLHDC8B, KLHL13, KLHL18, KLHL24, KLHL29, KLHL3, KMO, KMT2D, KRCC1, KYNU, L3MBTL1, LACTB, LAMC1, LAMP3, LANCL1, LAPTM5, LBH, LDB3, LDLR, LDLRAD4, LEPROT, LGALS1, LGALS3BP, LGALS8, LIG1, LIPA, LMNB1, LMO2, LMO4, LNPEP, LPIN1, LPIN2, LRRC1, LRRN3, LUM, LY96, LYSMD2, LYST, LYZ, MACROH2A1, MAD2L1, MAGOHB, MAML2, MAN1A1, MAP1LC3B, MAP2, MAP3K1, MAP3K5, MAP4K4, MAPRE2, MARF1, MAST4, MAU2, MBD4, MBD5, MBNL2, MBP, MCAM, MCL1, MCM10, MCM2, MCM4, MCM5, MCM6, MCM7, MCM9, MEF2A, MGAT5, MGST3, MIA3, MKNK1, MND1, MNDA, MOB3C, MOK, MON1B, MOV10, MOXD1, MR1, MRTFB, MS4A1, MSH2, MSH6, MSRB2, MT1F, MTHFD1, MTHFD1L, MTHFR, MTMR3, MTSS1, MVB12A, MVB12B, MVP, MX1, MX2, MXD4, MXI1, MYB, MYBL2, MYD88, MYLIP, MYLK3, N4BP1, N4BP2L1, N4BP2L2, NAA16, NAAA, NAB1, NAMPT, NAP1L1, NAPA, NASP, NBPF10, NCAPD2, NCAPD3, NCAPG2, NCAPH, NCBP1, NCEH1, NCOA1, NCOA3, NDRG1, NDRG4, NDUFB8, NEDD4, NEDD4L, NEDD9, NEK2, NELL1, NEU1, NEXN, NFAT5, NFATC2IP, NFIB, NINJ2, NINL, NIPAL2, NKX3-1, NLK, NLRC5, NME5, NMI, NOD1, NOPCHAP1, NOTCH2NLA, NPAS3, NPC2, NPHP3, NPL, NR1D2, NREP, NRM, NRP2, NRXN3, NT5C3A, NT5DC2, NTHL1, NUB1, NUDT5, NUFIP1, NUSAP1, OAS1, OAS2, OAS3, OASL, ODF2L, OIP5, OPN3, OPTN, ORAI2, ORAI3, ORC1, OSBPL2, OSTM1, P2RX5, P2RY10, PABIR3, PABPC1L, PABPC4, PAFAH1B3, PAK1, PALLD, PAM, PAQR6, PARM1, PARP10, PARP11, PARP12, PARP14, PARP15, PARP8, PARP9, PASK, PBX3, PBXIP1, PCDH9, PCDHB10, PCDHB14, PCGF5, PCLAF, PCNA, PCNX1, PDCD4, PDE4B, PDE4D, PDE7A, PDGFD, PDK3, PDZD8, PDZRN3, PEA15, PECAM1, PEG10, PELI1, PFKP, PGRMC1, PHF11, PHF19, PHLDA1, PHYKPL, PIK3C2B, PIK3CA, PIK3IP1, PIK3R3, PIM2, PINK1, PLAAT4, PLAGL1, PLCXD1, PLCXD2, PLEK, PLEKHH1, PLEKHO1, PLK1, PLP1, PLSCR1, PLXND1, PMAIP1, PMEPA1, PML, PNISR, PNP, PNRC1, POLD1, POLE2, POLI, POLR2L, POLR3G, POP7, POU6F1, PPARD, PPFIBP2, PPIF, PPM1E, PPM1K, PPP1R18, PPP2R5C, PPP3CA, PRC1, PRDM1, PRDM2, PRIM1, PRKAA1, PRKACB, PRKAR2B, PRKCA, PRKCB, PRKCH, PRKD2, PRKDC, PRNP, PROCR, PRR7, PRXL2A, PTCH1, PTPDC1, PTPN1, PTPN4, PTPN6, PURA, PXK, QPCT, QPRT, RAB30, RAB38, RAB40A, RAB40B, RAB5B, RAB8B, RABGAP1L, RAD51AP1, RALB, RALGPS1, RAPGEF1, RAPGEF2, RASGRP3, RBBP6, RBCK1, RBM14, RBM41, RBM43, RBM5, RBM8A, RBMS1, RBMS2, RBMX, RCAN3, RCSD1, RDX, RECK, REL, RERE, RFX3, RGCC, RGL2, RGS1, RGS16, RGS2, RGS20, RGS4, RGS5, RHBDD1, RHBDF2, RHOBTB2, RHOC, RHOH, RHOQ, RICTOR, RIGI, RIMS3, RIN2, RIPK1, RLIG1, RNF144A, RNF149, RNF19A, RNF213, RNF24, RNF41, RNFT1, RNFT2, RPS24, RPS6KA2, RRBP1, RREB1, RRM1, RRM2, RRP1B, RSAD2, RTP4, RUFY3, RYBP, S100A13, S100A4, SAC3D1, SAMD1, SAMD15, SAMD9, SAMD9L, SAMHD1, SAMM50, SAT1, SATB1, SCAPER, SCARB1, SCARB2, SCD, SCD5, SCYL3, SDC1, SEC24D, SECISBP2L, SELENOI, SELENOW, SEMA4F, SEMA7A, SEPTIN6, SEPTIN8, SERINC5, SERPINB9, SERPINE2, SERTAD3, SESN1, SESN2, SESN3, SETBP1, SETDB2, SF3A3, SFN, SFXN3, SGPP1, SH3BP5, SH3GLB1, SHFL, SHISA5, SHMT1, SHMT2, SHROOM3, SIAE, SIAH1, SIDT1, SKAP2, SKP2, SLA, SLC15A2, SLC16A4, SLC18B1, SLC19A1, SLC20A1, SLC22A4, SLC22A5, SLC23A2, SLC25A10, SLC25A43, SLC26A11, SLC26A2, SLC2A12, SLC31A2, SLC35D2, SLC37A1, SLC39A8, SLC44A1, SLC44A2, SLC46A3, SLC5A3, SLC6A6, SLC7A11, SLC9A7, SLFN5, SMAD1, SMCHD1, SMPD1, SNAI2, SNN, SNX16, SNX24, SOCS1, SOCS5, SOS1, SOX5, SOX9, SP100, SP110, SP140, SP140L, SPA17, SPATA7, SPATS2L, SPC24, SPOCK1, SPOCK2, SPP1, SPRED1, SPTBN1, SQLE, SQOR, SRGAP2B, SRGAP3, SRGN, SRPK1, SRPK2, SSBP3, SSH2, ST14, ST3GAL1, ST3GAL5, ST8SIA4, STAP1, STAT1, STAT2, STAT3, STK17A, STK3, STK38L, STMN1, STX10, STX17, SUB1, SUPT7L, SUSD1, SWAP70, SYK, SYNE2, SYNGR1, SYNPO2, TACC1, TACC3, TAF5, TAGAP, TAGLN2, TAP1, TAP2, TAPBPL, TBC1D4, TBL1X, TBX6, TCF12, TCOF1, TDO2, TDRD7, TEAD4, TECR, TENT5C, TFRC, TGFBR1, TGOLN2, THADA, THBS3, THEMIS2, TIPARP, TJP2, TK1, TKT, TLR1, TLR4, TLR7, TM2D1, TMBIM1, TMCC3, TMEM100, TMEM106A, TMEM106C, TMEM131, TMEM131L, TMEM140, TMEM187, TMEM255A, TMEM45A, TMEM63A, TMEM71, TMEM97, TMOD2, TMTC2, TNFAIP3, TNFAIP8, TNFRSF21, TNFSF10, TNFSF13B, TNFSF15, TNFSF9, TNRC6B, TNS3, TOB1, TOP2A, TOP6BL, TOX2, TP53INP1, TPD52, TPP1, TPST1, TPX2, TRA2A, TRADD, TRAF5, TRAIP, TRAK2, TRANK1, TRIM14, TRIM21, TRIM22, TRIM25, TRIM38, TRIM5, TRIM56, TRIM69, TRIM8, TRIP11, TRIP13, TSC22D3, TSHZ1, TSPAN13, TSPAN31, TTC21A, TTK, TUBA1C, TUBA3D, TUBA4A, TUBB, TUBB2A, TUBB4B, TYMS, UBA7, UBASH3B, UBE2C, UBE2D1, UBE2I, UBE2L6, UBE2T, UBL3, UCK2, UCP2, UGCG, ULK1, UNC93B1, UNG, USP18, USP30, USP6NL, UTRN, VAT1L, VCP, VEGFA, VEZF1, VLDLR, VPS13B, VPS41, VSIR, WBP1L, WDFY1, WDR33, WDR45, WDR54, WDR73, WIPF1, WIPI1, WIPI2, WNT5A, WSB1, XAF1, XPNPEP1, XRN1, YIF1B, YLPM1, YPEL2, YPEL3, YPEL5, ZBP1, ZBTB18, ZBTB35, ZC3H6, ZCCHC2, ZCCHC24, ZEB2, ZFAND3, ZFP36L2, ZFYVE26, ZHX3, ZMAT3, ZNF106, ZNF350, ZNF362, ZNF395, ZNF44, ZNF608, ZNF75D, ZNFX1, ZNRF2, ZSWIM8, ZWILCH, ZWINT, ZZEF1
Column: mbo004173422st1.xlsx-S1C-EED226_interferome-Table_S1C_Interferome_and_IPA_analyses_of_genes_differentially_regulated_in_Karpas422_cells_treated_with_EED226

Genes (1211): AAK1, ABAT, ABCA1, ABCA5, ABCA7, ABCC5, ABHD17C, ABI3BP, ACACA, ACAT2, ACE2, ACOX2, ACTA2, ACTN1, ACVR1B, ADAM19, ADAM28, ADAMTSL1, ADAP1, ADD3, ADPRH, ADPRM, AFF1, AFF4, AGPS, AIFM2, AIM2, AK1, AK2, AKAP13, ALDH3A2, ALDOA, ALG13, ALPK1, AMIGO2, AMPD3, AMT, ANG, ANGEL2, ANK3, ANKEF1, ANKFN1, ANKHD1, ANKHD1-EIF4EBP3, ANKRA2, ANKRD12, ANKRD7, ANKS1B, ANLN, ANP32A, ANXA2R, ANXA4, AP1S2, APOBEC3B, APOBEC3F, APOBEC3G, APOL1, APOL2, APOL3, APOL6, APOLD1, ARHGAP18, ARHGAP26, ARHGAP29, ARHGAP9, ARHGEF3, ARID5B, ARL15, ARMC9, ARSG, ASB13, ASF1B, ASPM, ATF3, ATF5, ATF6, ATF7IP2, ATG12, ATG14, ATG2A, ATL3, ATP10D, ATP1B1, ATP2B1, ATP2B4, ATP8A1, ATP8B2, ATRN, ATXN3, AURKA, AUTS2, AZI2, B2M, B3GNT2, B3GNT7, BACH1, BARD1, BATF2, BAZ2B, BBS4, BCAP29, BCAS3, BCAT1, BCL2A1, BDH1, BIRC3, BLNK, BLVRA, BLVRB, BLZF1, BMP2K, BMPR2, BMX, BOC, BPGM, BRIP1, BST2, BTG1, BTG2, BTN3A1, BTN3A2, BTN3A3, BTRC, BUB1B, C14orf93, C1GALT1, C2, C2orf42, C3AR1, C4orf33, CACNA1A, CALCOCO2, CALHM6, CANX, CAPN3, CARD10, CARD16, CARD9, CASP1, CASP4, CASP8, CASZ1, CBX5, CBX7, CCDC150, CCDC28A, CCDC28B, CCDC32, CCDC71L, CCL23, CCL4, CCNA2, CCNE1, CCNE2, CCNG2, CCNY, CCR1, CCSER2, CD164, CD1D, CD22, CD247, CD33, CD38, CD40, CD47, CD58, CD59, CD72, CD83, CD84, CD86, CDC14B, CDC20, CDC25A, CDC45, CDCA3, CDK1, CDK19, CDK2, CDKN2C, CEACAM1, CEBPD, CENPE, CENPF, CENPI, CENPM, CENPW, CETP, CFB, CFLAR, CGAS, CHAF1A, CHAF1B, CHD2, CHKA, CHMP5, CHRD, CHST15, CHST2, CHTF18, CILK1, CIMAP1B, CKAP2, CKLF, CKLF-CMTM1, CLDN23, CLEC4A, CLGN, CLK1, CLTRN, CMPK2, CMTM8, CMTR1, CNNM4, CNOT9, COA1, COCH, COL15A1, CORO1C, CORO2B, COX19, CPAP, CPEB2, CPEB3, CPEB4, CPED1, CPQ, CRACDL, CREBL2, CREBRF, CREM, CRYL1, CSF2RB, CSRNP1, CSTA, CTBP2, CTDSP2, CTNNAL1, CTSB, CTSO, CTSS, CUEDC1, CUL4B, CX3CR1, CXADR, CXCL11, CXCR4, CXorf38, CYB561A3, CYB5R1, CYBB, CYLD, CYREN, CYRIA, CYSTM1, CYTH1, CYTH4, CYTIP, DAPP1, DBF4, DCLRE1C, DCTN5, DDX60, DDX60L, DEF8, DENND11, DENND3, DEPDC1B, DEPP1, DEXI, DHCR24, DHCR7, DHFR, DHRS11, DHRS9, DHX58, DIDO1, DLAT, DLGAP1, DLGAP5, DMXL2, DNA2, DNAJB2, DNAJB4, DNAJB9, DNAJC4, DNAJC6, DNAL4, DNLZ, DNMBP, DOCK9, DPH3, DPY19L1, DSE, DSTN, DSTYK, DTL, DTX3L, DUSP10, DUSP2, DUSP4, DUSP5, DUSP6, DUSP7, DUT, DYNC2H1, DYNLT2B, DYRK2, DZIP3, E2F2, EBP, EFHC1, EGR1, EHD4, EIF2AK2, EIF4B, EIF4EBP3, ELAVL4, ELL2, ELL3, ELOVL6, ENC1, ENDOD1, ENGASE, ENO1, ENO3, ENOSF1, ENPP4, EPB41L1, EPSTI1, ERAP1, ERC2, ERCC6L, ERCC8, ERN1, ETV5, EVI2B, EXOSC2, EXT1, F11R, FABP6, FADS1, FADS2, FAM107B, FAM111B, FAM117B, FAM13A, FAM149B1, FAM167A, FAM229B, FAM241A, FAM3C, FAM76A, FANCA, FANCG, FANCI, FASN, FBRSL1, FBXL17, FBXO16, FBXO5, FCHSD2, FDPS, FEN1, FGD2, FGF9, FGL2, FLI1, FLNA, FLNB, FMOD, FOXM1, FOXN3, FOXO1, FOXO3, FOXO3B, FPR1, FUCA1, FUT4, FUT8, FYB1, FZD1, FZD2, GADD45A, GALC, GAPDH, GAPT, GART, GATM, GBGT1, GBP1, GBP3, GCA, GCLM, GCNT1, GCSH, GDF11, GEMIN4, GFPT1, GGA2, GGH, GIMAP2, GINS1, GINS2, GLCCI1, GLCE, GLIPR2, GLRX, GLS, GMDS, GMFG, GNA12, GNPTAB, GNS, GOLGA8A, GOLGA8B, GOLGA8N, GON7, GORASP1, GPI, GPR137B, GPR155, GPR161, GPR183, GPR65, GRAMD2B, GRK5, GRM1, GSAP, GSDME, GSN, GSTA4, GUCY1A1, H1-2, H2AC19, H2AC6, H2BC12, H2BC12L, H2BC21, H2BC5, H2BC9, H4C8, HADH, HAUS7, HDAC5, HDAC6, HDAC9, HELLS, HELZ2, HERC6, HEY1, HGSNAT, HILPDA, HIP1R, HIRIP3, HIVEP3, HLA-A, HLA-B, HLA-C, HLA-DOA, HLA-DOB, HLA-DQA1, HLA-DQA2, HLA-DQB1, HLA-DQB2, HLA-DRB1, HLA-DRB3, HLA-DRB4, HLA-E, HLA-F, HLA-G, HMBS, HMGCS1, HMMR, HMOX1, HNRNPD, HNRNPH1, HOMER1, HPS4, HRH1, HSF2, HSH2D, HSP90AB1, HSPA4, HSPE1, ICAM2, ID2, ID3, IDNK, IER2, IFI16, IFI27, IFI35, IFI44, IFI44L, IFI6, IFIH1, IFIT1, IFIT2, IFIT3, IFIT5, IFITM1, IFITM2, IFITM3, IFNB1, IGLL5, IGSF10, IKBKB, IKBKE, IL10RA, IL13RA1, IL16, IL17RA, IL7, ILF3, INHBE, INPP1, INPP4A, INSIG1, IPO5, IQCK, IRF1, IRF2, IRF7, IRF9, ISG20, ITGAV, ITGB2, ITGB3, ITGB8, ITK, ITPR1, ITPRIP, ITSN1, IVNS1ABP, JAK2, JARID2, JUN, JUND, KAT2B, KCNMA1, KCTD12, KDM7A, KDM8, KIF14, KIF15, KIF18B, KIF1B, KIF20A, KIF23, KIF26B, KIFC1, KIN, KLF6, KLF7, KLHDC8B, KLHL13, KLHL18, KLHL24, KLHL29, KLHL3, KMO, KMT2D, KRCC1, KYNU, L3MBTL1, LACTB, LAMC1, LAMP3, LANCL1, LAPTM5, LBH, LDB3, LDLR, LDLRAD4, LEPROT, LGALS1, LGALS3BP, LGALS8, LIG1, LIPA, LMNB1, LMO2, LMO4, LNPEP, LPIN1, LPIN2, LRRC1, LRRN3, LUM, LY96, LYSMD2, LYST, LYZ, MACROH2A1, MAD2L1, MAGOHB, MAML2, MAN1A1, MAP1LC3B, MAP2, MAP3K1, MAP3K5, MAP4K4, MAPRE2, MARCKS, MARF1, MAST4, MAU2, MBD4, MBD5, MBNL2, MBP, MCAM, MCL1, MCM10, MCM2, MCM4, MCM5, MCM6, MCM7, MCM9, MEF2A, MGAT5, MGST3, MIA3, MKNK1, MND1, MNDA, MOB3C, MOK, MON1B, MOV10, MOXD1, MR1, MRTFB, MS4A1, MSH2, MSH6, MSRB2, MT1F, MTHFD1, MTHFD1L, MTHFR, MTMR3, MTSS1, MVB12A, MVB12B, MVP, MX1, MX2, MXD4, MXI1, MYB, MYBL2, MYD88, MYLIP, MYLK3, N4BP1, N4BP2L1, N4BP2L2, NAA16, NAAA, NAB1, NAMPT, NAP1L1, NAPA, NASP, NCAPD2, NCAPD3, NCAPG2, NCAPH, NCBP1, NCEH1, NCOA1, NCOA3, NCOR2, NDRG1, NDRG4, NDUFB8, NEDD4, NEDD4L, NEDD9, NEK2, NELL1, NEU1, NEXN, NFAT5, NFATC2IP, NFIB, NINJ2, NINL, NIPAL2, NKX3-1, NLK, NLRC5, NME5, NMI, NOD1, NOPCHAP1, NPAS3, NPC2, NPHP3, NPL, NR1D2, NREP, NRM, NRP2, NRXN3, NT5C3A, NT5DC2, NTHL1, NUB1, NUDT5, NUFIP1, NUSAP1, OAS1, OAS2, OAS3, OASL, ODF2L, OIP5, OPN3, OPTN, ORAI2, ORAI3, ORC1, OSBPL2, OSTM1, P2RX5, P2RY10, PABIR3, PABPC1L, PABPC4, PAFAH1B3, PAK1, PALLD, PAM, PAQR6, PARM1, PARP10, PARP11, PARP12, PARP14, PARP15, PARP8, PARP9, PASK, PBX3, PBXIP1, PCDH9, PCDHB10, PCDHB14, PCGF5, PCLAF, PCNA, PCNX1, PDCD4, PDE4B, PDE4D, PDE7A, PDGFD, PDK3, PDZD8, PDZRN3, PEA15, PECAM1, PEG10, PELI1, PFKP, PGRMC1, PHF11, PHF19, PHLDA1, PHYKPL, PIK3C2B, PIK3CA, PIK3IP1, PIK3R3, PIM2, PINK1, PLAAT4, PLAGL1, PLCXD1, PLCXD2, PLEK, PLEKHH1, PLEKHO1, PLK1, PLP1, PLSCR1, PLXND1, PMAIP1, PMEPA1, PML, PNISR, PNP, PNRC1, POLD1, POLE2, POLI, POLR2L, POLR3G, POP7, POU6F1, PPARD, PPFIBP2, PPIF, PPM1E, PPM1K, PPP1R18, PPP2R5C, PPP3CA, PRC1, PRDM1, PRDM2, PRIM1, PRKAA1, PRKACB, PRKAR2B, PRKCA, PRKCB, PRKCH, PRKD2, PRKDC, PRNP, PROCR, PRR7, PRXL2A, PTCH1, PTPDC1, PTPN1, PTPN4, PTPN6, PURA, PXK, QPCT, QPRT, RAB30, RAB38, RAB40A, RAB40B, RAB5B, RAB8B, RABGAP1L, RAD51AP1, RALB, RALGPS1, RAPGEF1, RAPGEF2, RASGRP3, RBBP6, RBCK1, RBM14, RBM41, RBM43, RBM5, RBM8A, RBMS1, RBMS2, RBMX, RCAN3, RCSD1, RDX, RECK, REL, RERE, RFX3, RGCC, RGL2, RGS1, RGS16, RGS2, RGS20, RGS4, RGS5, RHBDD1, RHBDF2, RHOBTB2, RHOC, RHOH, RHOQ, RICTOR, RIGI, RIMS3, RIN2, RIPK1, RLIG1, RNASE4, RNF144A, RNF149, RNF19A, RNF213, RNF24, RNF41, RNFT1, RNFT2, RPS24, RPS6KA2, RRBP1, RREB1, RRM1, RRM2, RRP1B, RSAD2, RTP4, RUFY3, RYBP, S100A13, S100A4, SAC3D1, SAMD1, SAMD15, SAMD9, SAMD9L, SAMHD1, SAMM50, SAT1, SATB1, SCAPER, SCARB1, SCARB2, SCD, SCD5, SCYL3, SDC1, SEC24D, SECISBP2L, SELENOI, SELENOW, SEMA4F, SEMA7A, SEPTIN6, SEPTIN8, SERINC5, SERPINB9, SERPINE2, SERTAD3, SESN1, SESN2, SESN3, SETBP1, SETDB2, SF3A3, SFN, SFXN3, SGPP1, SH3BP5, SH3GLB1, SHFL, SHISA5, SHMT1, SHMT2, SHROOM3, SIAE, SIAH1, SIDT1, SKAP2, SKP2, SLA, SLC15A2, SLC16A4, SLC18B1, SLC19A1, SLC20A1, SLC22A4, SLC22A5, SLC23A2, SLC25A10, SLC25A43, SLC26A11, SLC26A2, SLC2A12, SLC31A2, SLC35D2, SLC37A1, SLC39A8, SLC44A1, SLC44A2, SLC46A3, SLC5A3, SLC6A6, SLC7A11, SLC9A7, SLFN5, SMAD1, SMCHD1, SMPD1, SNAI2, SNN, SNX16, SNX24, SOCS1, SOCS5, SOS1, SOX5, SOX9, SP100, SP110, SP140, SP140L, SPA17, SPATA7, SPATS2L, SPC24, SPOCK1, SPOCK2, SPP1, SPRED1, SPTBN1, SQLE, SQOR, SRGAP2, SRGAP2B, SRGAP3, SRGN, SRPK1, SRPK2, SSBP3, SSH2, ST14, ST3GAL1, ST3GAL5, ST8SIA4, STAP1, STAT1, STAT2, STAT3, STK17A, STK3, STK38L, STMN1, STX10, STX17, SUB1, SUPT7L, SUSD1, SWAP70, SYK, SYNE2, SYNGR1, SYNPO2, SYNRG, TACC1, TACC3, TAF5, TAGAP, TAGLN2, TAP1, TAP2, TAPBPL, TBC1D4, TBL1X, TBX6, TCF12, TCOF1, TDO2, TDRD7, TEAD4, TECR, TENT5C, TFRC, TGFBR1, TGOLN2, THADA, THBS3, THEMIS2, TIPARP, TJP2, TK1, TKT, TLR1, TLR4, TLR7, TM2D1, TMBIM1, TMCC3, TMEM100, TMEM106A, TMEM106C, TMEM131, TMEM131L, TMEM140, TMEM187, TMEM255A, TMEM45A, TMEM63A, TMEM71, TMEM97, TMOD2, TMTC2, TNFAIP3, TNFAIP8, TNFRSF21, TNFSF10, TNFSF13B, TNFSF15, TNFSF9, TNRC6B, TNS3, TOB1, TOP2A, TOP6BL, TOX2, TP53INP1, TPD52, TPP1, TPST1, TPX2, TRA2A, TRADD, TRAF5, TRAIP, TRAK2, TRANK1, TRIM14, TRIM21, TRIM22, TRIM25, TRIM38, TRIM5, TRIM56, TRIM69, TRIM8, TRIP11, TRIP13, TSC22D3, TSHZ1, TSPAN13, TSPAN31, TTC21A, TTK, TUBA1C, TUBA3D, TUBA4A, TUBB, TUBB2A, TUBB4B, TXNIP, TYMS, UBA7, UBASH3B, UBE2C, UBE2D1, UBE2I, UBE2L6, UBE2T, UBL3, UCK2, UCP2, UGCG, ULK1, UNC93B1, UNG, USP18, USP30, USP6NL, UTRN, VAT1L, VCP, VEGFA, VEZF1, VLDLR, VPS13B, VPS41, VSIR, WBP1L, WDFY1, WDR33, WDR45, WDR54, WDR73, WIPF1, WIPI1, WIPI2, WNT5A, WSB1, XAF1, XPNPEP1, XRN1, YIF1B, YLPM1, YPEL2, YPEL3, YPEL5, ZBP1, ZBTB18, ZBTB35, ZC3H6, ZCCHC2, ZCCHC24, ZEB2, ZFAND3, ZFP36L2, ZFYVE26, ZHX3, ZMAT3, ZNF106, ZNF350, ZNF362, ZNF395, ZNF44, ZNF608, ZNF75D, ZNFX1, ZNRF2, ZSWIM8, ZWILCH, ZWINT, ZZEF1
Column: mbo004173422st1.xlsx-S1C-EED226_interferome-Unnamed_1

Paper: PMC5559635 (part 1 of 2)
